Paper: PMC7106078
Source: Rummagene, which extracts columns of genes from supplementary tables. Genes are given as human symbols even where the study used another organism, and not in the table's order.

Column: main.nxml--TLRs
Caption: each TLR signaling pathway that is described elsewhere [[80], [81], [82], [83], [84], [85]]. **Table 1**  TLRs, their cellular location, major ligands with their source, TLR SNPs and disease associationTLR1TLR2TLR3TLR4TLR5TLR6TLR7TLR8TLR9TLR10TLR11TLR12TLR13
Genes (10): TLR1 TLR10 TLR2 TLR3 TLR4 TLR5 TLR6 TLR7 TLR8 TLR9
